Paper: PMC8107643
Gene lists read by software from the paper's tables and supplementary files (Rummagene). Names were converted to human gene symbols, whatever the organism studied; row order is not kept.

Column: or-45-06-8069.nxml--Gene_symbol
Caption: Laboratories, Inc., according to the manufacturer's instructions. The TaqMan probes used are listed in **Table IV**  TaqMan probes used in the experimentCDH1CDH2SNAI1SNAI2Twist1SDHA
Genes (5): CDH1, CDH2, SDHA, SNAI1, SNAI2
